Paper: PMC12610108
Gene lists read by software from the paper's tables and supplementary files (Rummagene). Names were converted to human gene symbols, whatever the organism studied; row order is not kept.

Column: cells-14-01693.nxml-Table_1-Gene
Genes (5): ATG5, MAP1LC3B, SQSTM1, ULK1, BECN1
